Paper: PMC4495469
Gene lists read by software from the paper's tables and supplementary files (Rummagene). Names were converted to human gene symbols, whatever the organism studied; row order is not kept.

Column: srep11924-s1.doc-1-Gene
Caption: Supplementary Information
Genes (8): MMP2, CDH1, THY1, ACTA2, MMP9, FN1, FAP, VIM

Column: srep11924-s1.doc-1-Gene_1
Caption: Supplementary Information
Genes (5): ZEB1, SNAI2, TWIST1, ZEB2, SNAI1
